Paper: PMC10602695 (part 2 of 3)
Gene lists read by software from the paper's tables and supplementary files (Rummagene). Names were converted to human gene symbols, whatever the organism studied; row order is not kept.

Column: Table_1.XLSX-14_CellType_lists-Unnamed_2
Caption: a final data matrix of 3,368 proteins measured across 70 total samples (Figure 1, **Supplementary Tables 1**)  Click here for additional data file
Genes (1492): SLC9A6, GPR135, CIP2A, ANKHD1, GIPR, MED10, SLC6A7, ZFP37, CDON, KIF21B, GAD1, PGR, GEMIN7, KIF11, KLHDC8A, TCF4, CELSR2, SCUBE3, CASP3, TTC34, RAMAC, RGS8, MSTN, SIN3B, STMN1, CACNA2D2, ZNF804B, TBR1, MAP1B, PFDN1, GXYLT2, NMRK2, SCN3B, TAC3, IGSF3, SNX16, NRG3, RND3, CHCHD10, RADIL, SYT6, TMPPE, LMX1A, PCBP3, FAT3, CACNA1A, SBSN, SSBP2, SNAP91, GPSM1, ZMYM3, BRSK2, UBFD1, SOBP, UTP3, ACBD7, NOA1, PWWP3A, HAUS3, SEMA6C, HTR1D, EHMT1, SERTAD4, TACR1, SVOP, NDUFA1, MBLAC2, RPS19BP1, EZH2, GPR149, TERF2IP, CCDC177, ST8SIA5, QSER1, MAPT, RALGPS2, GLB1L2, SLC24A2, CGN, TMEM145, CDH8, NDN, KCNT1, ANKRD34B, ARID4B, SLC32A1, TIPE3, FAM131A, GLOD5, NSD1, RAB6B, SPOCK1, TH, TBC1D7, TTC22, C1QTNF12, NOL4, PACSIN1, CCSAP, CDH18, RHOF, VSTM2L, GNAQ, KRT79, ZFR2, SLC27A2, ZNF148, NDST3, PCDHA13, DLGAP2, AHI1, AFAP1, FMN1, SCRT1, TMEM35A, EPC2, WDR74, CALB1, GNG2, TENM4, TRAPPC6B, DIRAS2, OGT, EBF2, ZNF821, USP29, FSTL4, TCAF1, FAM131C, ACTA1, MKI67, EP400, PRPH, NPY2R, CCDC73, AMIGO1, C2CD2L, STMN2, NPTXR, DGKK, SERPINI1, TRPC7, CPLX2, OLFM1, PPP1R1B, NMBR, KLF8, ADRA2C, IPCEF1, CAAP1, CACNG2, GAD2, BHLHE22, NNMT, KCNC1, SNX10, DPH7, SUGP2, MET, UCHL1, ISOC1, GABRA1, TECTA, CDH12, CNFN, DZANK1, ICA1L, TSPAN11, PIWIL2, PCDHA6, MAP3K15, COX7A1, EPHA3, CHODL, FAM78B, GRID2IP, FLYWCH2, VOPP1, DIRAS1, MPPED1, NXPH3, CHAC1, CCL27, GABRB2, TFAP2D, CYP2S1, FOXJ3, KIFC2, B4GALT6, WIZ, MCUB, SCRT2, RYR2, MAP9, HELLS, LAMA3, CRHR2, FAM8A1, PGBD5, UPK3A, CXCL12, DOC2B, TEKT2, TMEM210, SYT5, FLRT3, RAB3A, BCL7A, SCG2, SYT17, CKMT1B, NUP35, HAS3, CARMIL2, CEND1, DNAJB6, LYPD6B, INA, DCP1A, NELL1, RBM4, CNTNAP4, MAPK8, RALYL, EPHA10, RAB11FIP4, GLE1, ZNF609, KCTD16, CEP112, CCDC71L, EPHA6, ERC2, CTCF, USP48, RSPH4A, KCNIP2, DMTN, MINPP1, CCDC85C, RGS11, DNMT3A, ASS1, TFR2, UNC5D, CABYR, NASP, VSNL1, PRDM8, MPPED2, LSM14B, TRIM66, ADGRG2, AURKB, GCA, MICU3, SPINT2, FIBCD1, GALNT9, HTR1F, SUDS3, DLG3, MAL2, PLCXD2, CLDN3, NAP1L3, COL19A1, PDZD2, RBM4B, UGGT2, KCNH4, SYT3, LRFN5, KISS1R, ABLIM3, NEUROD1, HCRTR2, ARHGAP36, RIPK4, GDAP1, TCEAL7, HCN4, GLRA3, SENP7, MAP6, CALN1, EHMT2, SNCA, ACKR1, CPEB1, PRKACB, PDZD4, CBX4, SPRYD3, NOVA2, BCL11B, AMMECR1L, KSR2, FRMPD4, NGFR, MADD, CIT, TMEM158, DCLK3, SYT1, ZIC1, CNTNAP2, LYRM7, GPR21, CA10, RNASEH2B, PBRM1, IGSF9, ARID2, GPR22, GOLGA7B, CDKL1, SIRT6, RAB3B, SSBP3, FUT7, ADARB1, ANKRD24, AGTPBP1, GSC, CELF3, NTSR1, TMEM59L, CYP4B1, OPRM1, FBXO41, RELN, USP11, LPGAT1, RUNDC3B, EPM2AIP1, FKBP3, RTBDN, DUSP4, MMP24, EFNA5, ST7, OCIAD2, RTL9, PPIF, STX19, OSCAR, ATN1, CNGA3, MYL6B, ARHGAP44, SEMA3A, TRRAP, REM2, XXYLT1, GABRG3, ARMCX1, DCK, ZNF143, SSTR4, PBX3, GTF2E1, CBX6, PLA2G4E, CIB2, LRIG3, SCAI, PLA2G4F, RTL1, PEG10, ZFP62, GNG3, NAPB, CLSTN3, RAI2, USP28, SGIP1, PHC1, GNRH1, SNAP25, CSTF2T, NEB, ADCYAP1, TANC2, RBMS3, B3GALT2, PAXBP1, WDR6, PHC3, GDI1, TRIM46, APC2, XKR4, GADL1, RNF39, GPRASP1, HMG20A, HIRIP3, GREB1L, INHA, RGS7BP, SH3GL2, RGS4, LMNA, LHFPL1, RETN, TMEM63C, DMRT3, GRAMD1B, CEP104, TLE5, MAPK9, DMRTA2, LONRF1, TACC3, RBFOX1, ADNP, RAB26, SUGP1, SNRPN, H1-10, SYN2, DYNC1I1, TRIM33, DNM1, CHAMP1, TMEM150C, LRCH2, NR1H4, CLK4, TMEM198, MST1R, PRRT2, EPHB6, ELMOD1, MSL1, RNF214, FRMPD3, PNOC, NT5DC3, PCGF2, TMPRSS2, FOXG1, SP8, ABRACL, MN1, CLCN1, ERI1, GLIS1, SIX3, GRIN2D, UTP23, SLC66A3, GABRA5, TRO, SH2D7, DISP2, DPYSL5, THY1, GLRA2, CBLN2, PLPPR3, ZNF575, NR2F2, MED14, NNAT, YRDC, PPM1D, GCGR, CRABP2, NRDE2, TMEM200A, ELAVL4, ARG2, GRPR, INSRR, LHFPL5, CD164L2, MAPK8IP2, SHISAL2B, SPIN1, BOD1, MTUS2, KCNS1, GSE1, P2RX5, HOOK1, CAMK2A, TDRD6, HDGFL3, NTRK1, SLC25A22, ZNF668, UPP2, MCHR1, PIDD1, B4GALNT4, NCAPG, SLC10A4, TMEM91, MYO5B, UBE2QL1, SDK2, SOX4, COL24A1, CILP, ZFPM2, MTSS1, CCDC116, FAM89B, CAMKV, PHIP, ZPBP, UBE2O, BAZ1B, SMPD4, KCNK9, CDH7, IQSEC3, SV2C, KIF4A, PIAS4, RAPGEFL1, AKR1B10, ECEL1, ALOXE3, PAPPA2, ITPKA, CPNE9, TRPC6, L1CAM, PREPL, ZCCHC12, CAMK4, CACNA1B, SAMD14, FKBP1B, CASP2, RAB11FIP2, PCSK1, CNTNAP3, LHX9, KCNQ2, VEZF1, TASP1, CXXC4, ATL1, CBLN1, GPR151, HPCA, PRRC2B, UBQLN1, KLHL34, PAK3, EPHB2, FRAT1, CTIF, ARMCX5, INCENP, CABP7, PCDHA4, SCML4, TTL, ARHGAP15, NXNL2, LHFPL4, PGM2L1, PCDH17, DIABLO, FANK1, PANX2, MORC2, COL25A1, SPEN, BASP1, SLFN13, RCAN3, PROKR2, ELAVL2, TP73, PLCXD3, DACT1, NT5DC2, PCDHA2, OSBPL5, BAIAP2L2, MAP4K3, BLTP1, PRR36, KCNJ3, PRKAR1B, HYLS1, HTR7, PLCH2, SHTN1, GRM8, POLA1, ZDHHC22, NANOS2, CELF4, IQCB1, BMP5, NOS1, CIRBP, SLC27A3, GIPC2, ARL13B, NDUFAF6, BEGAIN, ADAR, ARMC2, VWC2, LRRN4CL, FASTKD5, CGGBP1, ZNF644, CNTN5, CLSTN2, AP1AR, SERPINC1, HTR1B, EMX2, MARCHF11, MCTP1, SARM1, MND1, INPP5J, ANGPT1, NSF, IGF2R, DGKG, PARP6, NPAS4, SLC2A13, ZMYM2, DLX6, KDM5A, SULT4A1, PELI3, SELENOV, NPTX1, SLC35D3, RIMBP2, SYN3, PAQR9, PIAS2, NHLH1, GDF5, LUC7L, CPEB3, PCP4, UFSP1, CACNB4, FIBIN, TNRC6C, SYT10, SMG7, SS18L1, CEP120, CEP170, RNPC3, SYNGR3, ANKRD34A, SLC38A4, CHRM4, WNT2, LY6H, RHBDL1, RTN4R, MME, JPH4, BRD7, SYNGAP1, MAGEL2, NANOS1, TULP1, LRRC24, ANKRD42, MEX3A, COL23A1, GPR101, FXYD7, RBM15B, PIP4K2B, SLC18A2, EMSY, SAMD10, MOAP1, CCDC148, ADAMTS14, CSNK1E, EMC9, JPT1, KCNG1, MARK1, NCOA2, EML5, ZCCHC18, MEI4, DHX57, EFHC2, STX1A, CALCB, FBXL16, RFX1, BRD1, AJAP1, ADPRHL1, DBNDD1, OPRD1, STK32C, CLVS2, CERS6, PLCZ1, KMT2B, GALR2, PLIN5, UBQLN2, RAC3, OLFM3, ZBTB16, ADGRA1, KCNJ11, SLC2A3, SCN4B, SNX21, BRD8, TMEM130, PHF24, SOX11, CX3CL1, HOMER2, NYX, PLEK2, ARID1B, CPNE7, VWA5B2, PLG, HS3ST6, ZNF385B, TTC39A, POGZ, MAGEE1, MEX3D, GDPD1, GPR52, SLC12A5, CNTN3, HCN1, DCX, ZMAT4, RNF114, TMEM114, PPFIA2, ZFP57, GRM7, CELF5, SHANK1, TET3, GPRIN1, FNDC3B, CHGB, ENOX1, PITPNM2, HTR2C, SMG8, ALKBH8, KCNH7, ATP6V0A1, CPNE5, TP53I11, GRIN2B, INSM1, EYA2, CADM3, INSM2, PRUNE2, SIPA1L1, NBEA, PDE4A, KCNIP4, MLF1, RSPO3, SLC38A1, XKR7, HOOK2, MDGA1, NTNG2, FBXL19, GBX2, CRABP1, WHRN, GNAZ, TEX30, STRBP, TMEM178A, DOC2A, CDK13, PAK6, SLC17A8, DUSP14, NPNT, CGREF1, BARHL2, CEP170B, DNER, TERF2, ENO2, L3MBTL4, SLIT1, KDM5B, TRIM67, RFX3, ASGR1, RIPOR2, DLG2, NDRG4, PRLHR, LHX1, CD2BP2, SAP130, CENPC, AMY2A, SBK1, BRD2, GPR27, KIF17, NECAB1, TMEM132A, GDA, AP3B2, CYB561, COCH, ACTL6B, UPF2, STK32B, SLC37A1, SUV39H2, BEX1, CACNA1I, HCN3, ABTB3, SYT4, TM4SF5, PPP3CB, TUSC3, TIAM2, SYN1, KDM4B, DACH1, VKORC1L1, PCDHA3, FAM185A, RAI1, NSG2, TRANK1, CRH, PDE4DIP, MGAT4C, NIPSNAP1, GDNF, SLC7A4, SUZ12, RASGEF1A, SDR39U1, NSD3, SHISA6, NRIP3, CCDC184, TSPYL4, GREM2, SYNPR, HDX, KRT73, ZNF704, ROBO2, HFM1, NREP, CDK5R1, LIMK2, RASSF6, GJD2, GPR61, DRD2, CITED2, KCNH1, SLC35F4, ISL1, DNAJC27, SYNDIG1L, DLX1, SDSL, EIF4ENIF1, SMARCAL1, KHDC4, GHSR, LEFTY2, MCTP2, C11orf87, CBLN4, RXFP1, CHRNB4, YBX2, PEG3, PLXNA2, ANO5, PALM2AKAP2, MARCHF9, SEMA4G, CTXN2, BCL11A, RAB3C, INPP5F, ACSL4, SLC5A7, WIF1, LANCL2, GPR26, VAX1, MUC6, IRS1, CLRN1, PROX1, SEPTIN3, SYNE2, CARMIL3, ZNF804A, RASGEF1C, KLHL1, ZNF292, NRN1, ENTPD3, ITGBL1, RCAN2, AGTR2, CLVS1, KCNMB2, NRSN2, CRMP1, BICDL1, CACNA2D1, ABCA5, CACNG3, KCNJ5, BPIFA1, EIF2AK3, EBF3, DSP, RUSC1, TTC9B, DEPTOR, GPR139, CNTNAP1, PGRMC1, THBS2, TRPV1, YPEL4, RASGRP2, LHX5, TUFT1, CHAF1B, SAMD3, NPY1R, MKRN3, GPR83, ARFRP1, DMXL2, ZWINT, KDM2B, GPR12, CCBE1, YPEL1, KLHL12, DRD5, CDK2AP1, FAM43B, ARHGDIG, ST8SIA2, GDAP1L1, TTBK2, EPHA8, STX1B, CDH4, PNMA2, DBN1, BRD3, VGF, ZBTB18, CADPS2, CNKSR2, PTCHD1, CAMK2B, ZNRD2, FAM120B, PDCD1LG2, TUBG2, PRKCG, ADCY1, PCDHGC4, GUCY1A2, NAP1L2, GRM2, VASH2, SMPD3, NPPC, DGKE, GRM1, DNAJC9, GABRG2, ADGRL1, URB1, BAZ2B, MICAL2, UNC5A, CAMTA1, RUFY3, TEX15, SPATA2L, LHX8, TIMELESS, VAMP2, FKBP11, FBXO30, ZNF667, OPN3, DRD1, MAB21L3, IGF1, ZNF280C, CD274, ATP1A3, MMP11, KIF5C, SLC6A15, RTN4RL2, KIT, ZNF423, CACNB2, ATF2, AMER3, IL1RAPL2, NEGR1, PIK3C2G, KSR1, ANKRD35, IGF2BP2, CASZ1, FAT2, BRSK1, USP22, CLSTN1, ADCY8, PDXP, ERO1B, ARFGEF3, PPM1E, SLIT3, RARB, KLHL33, ASIC5, HRH3, ZNF483, APBA1, HS3ST5, CDHR1, NXPH2, PRR12, LIN28B, TAS1R1, TOP2A, SUSD2, DAXX, MRAP2, C1QTNF1, ATP2B1, FOXO3, LY6G6C, POPDC3, KLC2, NFIB, CCNT1, CCDC120, MARCHF4, DUSP8, NDST4, POLR2D, PDE1A, ADAMTS17, CPLX1, DKKL1, GPR88, RBFOX2, GPR6, IRX2, VWC2L, STAU2, INSYN2A, NTN5, PLCD3, CASTOR2, TUBB2A, CALY, KCNG3, ADARB2, PHF20L1, SCN5A, NSRP1, FAM163B, LONRF2, SCN9A, PCDHA5, PFDN6, ATP6V1G2, FLYWCH1, CHRNA3, GALNTL6, CACNB3, SGSM1, RNF152, AGBL4, CEACAM16, SPDEF, SNCB, SLC25A27, PRTN3, DAPK1, RIT2, OPRK1, LRRC3B, DLX2, AHDC1, NCS1, KDM4A, SYTL1, BLCAP, SCMH1, SFXN3, TRIM17, OXTR, UNC119, VIP, SRRM4, TLK2, CC2D1A, TBX6, POMGNT2, STAC, IL12A, POLA2, TUBA8, SLC22A15, NEUROD2, NUMBL, DUT, MAML3, CHD3, CSRNP2, ZFP92, NPFFR1, SST, SCX, RNFT2, DLX5, PCDHA1, CHRM3, ZNF280D, SETD2, MAP3K4, STMN3, SMARCD3, CPNE4, GPRIN3, USP9X, NKX2-1, CCDC6, PRKAR2B, CHRNB2, NHLH2, UBE2C, RCOR2, THSD7A, ZNF711, NCK2, TRHDE, MAST1, PHF14, RASGRF2, MYT1L, GARIN5A, CELSR3, RAB3D, HTR3A, ELF2, NTS, SMS, ARMCX4, LGI1, VWCE, SLC35E1, AFF3, ACR, CNIH3, MTFP1, CYP46A1, PITPNM3, ASB3, MAD2L1, PLEKHA7, MAP3K12, EPHA7, PLPPR4, PIP5KL1, RHOV, FSIP1, PAK5, ULK1, WDR47, TENM1, DAB2IP, KAZALD1, FOXK2, ZNF362, SHANK2, NT5C1A, ZSCAN21, NEUROD6, ANKRD55, BAG4, HS6ST3, CACNA2D3, MESP1, BSN, FOXO6, NSG1, TRPC4, NEDD4L, GAP43, AARS2, PGF, LGALS7, GRIA1, SYT7, MYH8, RAMP3, RABIF, FBXL2, PHC2, LRRC26, BCL9, RSPO1, SIPA1L3, BAIAP3, PALM3, GRIN1, TRPC3, GLCE, PSD, RPP25, TRPV6, RIMS4, RSPO2, ATP2B2, SSH2, TRPC5, FAM171A2, LPCAT4, CDKL4, SYT2, TLCD3B, SENP3, CNRIP1, PCDHAC2, CHD5, CNIH2, MIA, RGS17, ACHE, CMSS1, PQBP1, PTH2R, TWSG1, PBX1, POU4F1, CBX7, ZIC4, PPARGC1B, KIF22, TMEM169, L3MBTL1, ATAD5, VSTM2A, EFNA3, IDS, PNMA1, KMT2A, ZNF521, KLF12, SFSWAP, TSC22D2, NPY, CCK, SLCO5A1, CDH9, LINGO2, SEZ6, HTR1A, SLC18A3, PRKRIP1, CAMSAP1, IFT56, CHRNA7, CHN1, SCN2B, MROH7, CBX2, ST8SIA3, UNC13A, GPR173, WIPF3, SRGAP3, CCN3, MLLT11, STXBP1, CNST, B3GNT4, INSL5, CCDC152, PATZ1, CDKL2, CYGB, RGMB, ISLR, KCNB2, SPC25, PHF8, FGF13, LHX6, CRHBP, GFRA4, CDC40, NXPH4, BEND6, HEXIM2, CHAT, MAP7D2, SMARCA5, KLHL29, DNAH1, CHSY3, CCNF, KCTD8, UBE2V2, PDP1, GALR1, SYP, ING1, DCAF1, CHD7, SLC9B2, GNL3L, MECP2, TCERG1L, SV2B, CIDEA, PENK, RTN1, PCSK5, SGTB, RELL2, ESRRG, PKIB, ZBTB12, ATG9B, COL6A2, LSM11, RIMS3, EXOSC4, THSD7B, EFCAB6, CHD8, ENTREP3, ZDBF2, TCP11, FABP3, CADPS, SATB2, LMTK3, KAT5, ZC2HC1A, SPHKAP, PDZD7, SH3RF3, EOMES, NOSIP, MAB21L1, KLHL14, GPC1, TDRD3, TUBB2B, JAKMIP1, FGF9, ZIC2, MGAT5, FCHSD1, ARX, ZBTB8B, MRGBP, ADAMTS15, KCNQ5, CAMK2N2, HECW1, KCNS2, SPTBN4, YDJC, CALB2, CASD1, SLC6A17, NEFH, CHRM5, PRPS1, CDKN1B, ALKAL2, ALLC, CYP4X1, RASSF7, ABCC8, PPP1R3F, RAB9B, DCAF7, CNNM1, NFIX, IGFBPL1, KCNA4, CD200, RUNX1T1, CDK5R2, GRIP2, ZNF536, SP9, TUBB3, MGST3, KCNC2, SLC24A3, AVP, HSPA12A, SLC7A14, DPYSL3, PLEKHA5, CNTNAP5, PNCK, LGI2, SNTG2, DNAJC6, CORT, SYT13, PCDHA7, MESP2, EEF1A2, TCF20, FNBP4, PSME4, C1QTNF4, MYO9A, SEPTIN6, MAP3K9, CNR1, WSCD2, DSG1, EPB41L4B, PRMT8, CACNG5, SLC17A6, SH3YL1, B3GALT1, AKAP8L, GRIN2A, CPNE6, PTPRN2, SEZ6L2, ISLR2, TRNP1, PRKCE, YWHAG, SERP2, KIFC1, ARK2C, FAM117B, SIDT1, SSTR2, GARNL3, AUTS2, ANKRD45

Column: Table_1.XLSX-14_CellType_lists-Unnamed_3
Caption: a final data matrix of 3,368 proteins measured across 70 total samples (Figure 1, **Supplementary Tables 1**)  Click here for additional data file
Genes (987): ECT2, PVALB, SEPTIN8, SERPIND1, CTNNAL1, CTNNA3, RAB37, CCNB1, LRRN1, YTHDC2, GALNT10, LLPH, MRPS18B, CNTN6, RUNX2, MAGEH1, DERL3, RACGAP1, SCRG1, RRM1, ATP2B3, GNB4, PSIP1, EFHD1, LMCD1, LSAMP, PRKG1, ACE, DLG1, H4C9, CHTF18, EFNB3, ASIC1, MARVELD3, BRCA1, NPSR1, SRPX2, ATP5MJ, DLGAP5, SEMA4D, HHATL, URI1, DBNDD2, FANCA, ISG20, GNG12, KIF13B, STMN4, SSH3, GNE, CKAP2L, CILK1, PCDH20, AFG1L, DPP6, COL12A1, LIMS2, SLC48A1, SEMA4F, ADSS1, PDCD4, MBNL2, MCM5, NAP1L5, CRYAB, NEFL, TBC1D14, USP32, NEO1, RAB4A, TMEM163, KIF2C, PROKR1, ZDHHC23, RECQL, CNP, ITIH5, CRCP, PCMTD2, SHROOM3, GSX1, PUS7, CCNA2, MYCL, COL11A2, KCTD15, RGS6, VIPR2, TRAK2, NRDC, NMNAT2, CPZ, SLITRK3, ABCA6, SYNPO, GLRB, ITGB4, NDRG1, QDPR, PNLIP, PRSS41, IL17RB, ABTB2, ALDH1A2, ELFN2, SP7, LPO, DENND11, GPR62, B3GALT5, SLC16A8, KRT17, CLGN, MAG, UCN, PLEKHH1, LRRC17, MC4R, GMDS, MPZ, CNTN1, DCAF12L2, LARP6, CCDC167, GNPTG, CYP2J2, LHFPL3, FBLN7, LRRTM4, FAM178B, GALNT6, STK32A, MCF2, SORCS3, FAM169A, UHRF1, ADGRL3, GPT2, FYN, RICTOR, STK39, SERINC2, FRMD7, PLEKHM1, QPCT, CLXN, TMEM179, GAS2, EXOG, PCDHGB6, DOCK9, MBP, SAXO6, ADCY3, FAH, TBC1D22B, RRM2, KHDRBS2, BMP4, UBAP1, PLEKHB1, RAPGEF4, ATRN, ZCCHC24, TUBB4A, CDH6, NOB1, EPCAM, GPR37, CSMD3, ITIH2, JOSD2, LDLR, SLAIN1, PCOLCE, PBK, NOP53, TCEAL5, TDRD7, SELENOI, VCAN, INSC, TNPO1, CDR2L, PLEKHA1, DNM3, DOHH, RPRM, PTPRO, ACSL3, RAB33A, KIAA0930, DYNC2LI1, SYNJ2, ABCA2, ZCCHC17, SPSB1, NAV2, MMP16, NELL2, CHD1, DMRTA1, LRRC42, S100A1, XKR5, RIMBP3, UBR3, MKX, PLEKHN1, ALDH18A1, EMILIN3, HTR5A, MAP1LC3B, EFS, TLCD3A, PPP1R14A, KCNJ16, C1QL1, MB21D2, SCFD2, DHCR24, CERS2, FNTA, ADAM22, TMEM132B, NFASC, TBC1D23, FGF22, XYLT1, MYT1, PINK1, CMTM5, IGSF9B, MAPKAP1, USP24, TMEM151A, NEU4, NRG2, PDLIM2, ARHGEF37, ALDH1L2, SLC25A13, KCND2, ARL2BP, SLITRK4, C1QL2, STXBP6, NMRAL1, SGK2, MAP4, UNC80, CENPK, DNAJB2, ITGAD, SDR42E1, ANO2, FAM3C, HROB, COL3A1, HR, JMY, CPOX, ELOVL4, SLC22A6, SNTG1, CDV3, RHOU, ELOVL6, SH3D19, PSTPIP2, ZDHHC14, EFEMP1, DDX25, LRRTM1, SLC41A2, FKBP1A, PCYT2, H2BC17, JAM3, CAPN6, TYW5, VAMP1, COL20A1, LOX, INPP5B, ITPR2, S100A16, RFC3, CENPV, CACNG4, MYLK3, MRGPRF, TMOD1, USP54, MC5R, ETNPPL, LMNB1, GP1BB, CENPM, NUF2, PPFIBP1, FCHSD2, CSRP1, KIF13A, CENPB, NTN1, PRR5L, SH3BP4, ADAMTS4, VLDLR, GALNT3, GNG13, CP, OPCML, TMF1, LRRTM3, PPP4R4, MEGF11, INF2, OTUD7B, PYCR1, PLPP4, PELI1, CDO1, TNS3, PCDHB2, ZNF648, LDB3, PIK3R3, DLL3, MAGI2, FEM1B, BCAR1, PUS7L, GAB1, ALAS2, DTD1, CALCRL, RNF128, PRR16, TP53INP2, G0S2, DPP10, PRC1, C1QTNF2, AGPAT4, PPFIBP2, NKX6-2, RRAS2, H2AC18, ADRA1D, ITGAV, STK33, FSD1, CMIP, C10orf90, MAP1A, ENDOD1, TMEM266, MYBL1, TBC1D19, CSPG4, TMEM121, TM7SF3, NHSL2, TMEM132D, TNFRSF13C, ASIC4, MMP17, IGF2, MMP23B, ASCL1, KCNIP3, ANLN, CHDH, IRX1, ADAP1, TACC2, DSCC1, EDA2R, GRHPR, MINDY1, PIGZ, VPS13B, HIF1AN, SERPINA3, FHL2, BBS7, RNF7, GLTP, ADORA1, LIG1, TCF7L2, CHPT1, INPPL1, SIRT2, ZNF281, ZNF579, ARHGEF10L, S100A13, PLCB1, DCN, GTF2H4, ERMN, SYTL5, SLC45A3, WDHD1, PACS2, ITGB7, TMEM40, ATP6V0A2, CEMIP2, FEZ1, SLC5A11, ABCA8, RHPN2, NLGN3, DNAJA4, EXO1, FA2H, CLDN11, FBXO36, EME1, RSAD2, NPTX2, PRELP, MTAP, XRCC3, LRFN2, KCNK1, RND2, SNX11, ADI1, RAB39B, FBXO17, SLC4A8, RNF220, ADO, SZT2, DDX43, KLHDC4, ASB13, URM1, SAPCD1, PLAAT3, PIGQ, GSDME, TCEAL6, CADM4, ADAMTSL3, CHADL, MACROD2, LRRN3, PHOSPHO1, STRN, SEPTIN4, SYDE2, GBP6, LGI3, SLC6A13, RAD54L, SLC27A6, RALGPS1, SLC35F1, LRRC8B, ACOT7, NINJ2, SLC24A4, SCN1A, ROCK1, PCDH15, PHF6, SOX8, LUM, SH3RF1, LYPD6, SHROOM2, ITGB8, TSPO2, SLC22A23, ADAM12, ASNS, CDC7, KANK1, PTPDC1, ASB18, LGR5, GALNT13, SSTR3, EXTL1, PABIR1, SECISBP2L, IMP4, KIF19, PRR11, PPFIA3, PPP3R2, DENND2A, CMTM4, PTK7, SLITRK1, DGAT1, CARNS1, ZZEF1, CA10, COL1A1, TBC1D9B, SCEL, PTOV1, GALNT16, FAM163A, HIP1R, SGCD, KIAA1549, ATP10B, SNX30, DDX59, EHD3, KRT1, C1orf116, SNX32, PKD2L1, FNTB, R3HDM1, RNF122, LINGO3, WNT4, EFR3B, RXRG, ACY3, CHST6, FAM149A, MAL, ZNF791, DNAH7, EXTL2, RAB27B, GRIK4, SLPI, GPR75, MDK, MIF4GD, FAM89A, H4C6, PHLDA3, S100A4, USP16, RAP2A, MATN4, TBC1D5, EML1, LCORL, CNTN4, HAPLN2, SNX25, SLC44A1, IGSF8, SLC1A1, SLCO3A1, RAP1GAP, ADAM9, SSTR1, UST, ANO3, CDC25C, OMP, GRB14, TPD52L2, SIX4, CYS1, DAPK2, PPP1R16B, TSHZ3, ONECUT2, PRKCQ, SLC6A19, RYR3, EPB41L1, ASPDH, MYBPC1, RTL4, ADAM11, PRICKLE1, KCNK10, ARHGAP31, FRMD4A, VSTM2B, COL13A1, IQCJ, NKX2-8, COL9A3, MYO1D, CDC42EP2, S100A3, MIGA1, PLK1, NUDT18, KCNMB4, CHN2, HCN2, LIX1L, TMEM196, CLEC3B, BFSP2, FIGNL1, CALHM5, SHISA7, WNT6, RAP1GAP2, SI, SGCZ, PHLDB1, CCL11, ADAMTSL4, SDC3, CDK18, PLAAT1, GNAT1, BACE1, PHF12, SERPINB1, CDK14, FRYL, ARFGEF3, UTP14C, MCM10, EMID1, TMEM132C, SEMA3E, ADAM19, ENPP2, ZNF276, WFIKKN1, COL1A2, KIF5A, TF, P3H4, CASR, PCNX3, EMB, ATG101, PCDHB11, GFOD1, ETV1, NCALD, KLC3, DNAI2, TMEM132E, SYCP3, CNKSR3, ITGA8, LPAR3, COLEC11, FOXM1, OSBPL6, HIP1, IFIT2, GGCT, RIPPLY2, PCBD1, ASPA, AFAP1L2, TMEM26, ST18, LTK, MINK1, IL17D, GRIN3A, COL2A1, TPPP3, GRIK3, TRAF4, ARSG, KLK6, NUP210, AMD1, PLP1, PCDH7, PODN, H2AC20, KL, RHBDL2, IL1RAP, MOBP, AMPD3, H2BC10, CSPG5, SEMA6A, CORIN, ARL2, DOCK3, DNAH10, CCND1, BRINP1, TMCC3, KNDC1, UBE2J2, RAD51, MMP15, INSYN2B, PRIM2, PCSK1N, GNG8, DUSP9, APBB1, RFTN1, OLFM2, SEPTIN5, GPR158, C1QL3, CKAP2, LYPD3, GPRASP3, TUB, SLC12A2, PDE4B, PTGER2, PPP1R14C, TFEB, ZDHHC2, GJC3, SH3GL3, AGAP2, CHAF1A, EPB41L3, SNX22, CA14, SYCE2, TMEM108, AGAP1, SHISA8, STEAP1, ATP7B, TMEM100, CDH11, HEATR3, RASL12, ME3, DLL1, MATN1, RAPGEF1, KNTC1, SPA17, ENPP6, GJB1, MAPK8IP1, CHST3, GPATCH11, PALM2AKAP2, MYRF, SPON1, RABGAP1L, XPO6, VAT1L, SPSB4, CHST8, CDC37L1, NMRK1, EIF1B, ABI2, GSX2, DCT, NRTN, SEMA5A, MATN2, SULF1, TMEM200B, RCN1, CNTN2, SOWAHA, PRKCB, CASKIN2, MCM6, CPQ, LNX1, KCTD13, B3GAT2, APOD, BRINP3, GRIA3, AGO3, FBXO7, SMOC1, KIFC1, SMARCB1, STAM, BPGM, NCAM2, NKAIN1, GAMT, LRRC4C, MSC, TMCC1, CDCA3, DICER1, DPYD, TNR, APH1B, ETNK2, OPALIN, DLK2, SHC4, HPCAL4, PTER, TBC1D8, CCDC13, MTMR7, GABRA3, ZFHX4, KCNH8, LYPD1, INAVA, POLG, OLIG2, KBTBD7, GUCY2F, CHRNA4, S100A14, BCAS1, AARD, RASGRF1, TPPP, TMEM255B, SERPINE2, GSS, NGB, IFFO1, KIF18B, MOG, GNA12, TPX2, SOX10, BGLAP, PLXNB3, ADAMTS2, ST8SIA1, GFRA2, GRXCR2, DOCK5, CDCA8, DOCK6, PRR18, CREG2, AEBP1, SLC22A3, NUDT17, E2F8, PID1, PCBP4, GALE, AQP3, CIMAP1D, PRSS50, CCNQ, TRIM27, TSPAN2, DYNLL2, H2AC16, PCDHB4, TAF9B, ASIC2, NECAB2, SOX3, PRIM1, DHRS13, S1PR5, FMNL2, SAMD4B, MFAP4, NEUROG2, ZDHHC15, SPC24, DUSP15, TAFA4, TBX18, PSRC1, ARHGEF10, WASF1, SLC13A4, ZNF462, SIKE1, CAPN5, CHRM1, EPB41, SMYD2, SLC4A1, SOX6, FAM180A, RNF43, COBL, INHBC, TCFL5, CENPN, GPAT3, CAMSAP2, GFOD2, ZFP41, LMO1, FRMD5, APLP1, VMP1, MICAL3, GNPTAB, ACAP3, GPRC5B, DDC, EPN2, POPDC1, PARVB, FBN1, KAZN, ZNF365, HOXD1, LBH, CD9, PPP1R17, SRD5A1, H2BC6, NUDT8, FAR1, ANKRD28, GSTP1, LAD1, ANKS1B, CACNA2D4, GPR17, ARSJ, OLIG1, TSGA13, HS3ST1, B3GNT7, SNX15, FANCD2, NXPH1, CHRNE, GFRA1, CCN6, PKIA, CETN2, CHST11, COL26A1, PANK3, PDZRN4, ALX4, MAFA, FAM114A1, CLDN14, SCD, GSN, DNAH5, OBI1, DESI1, CA2, CD70, WNT10A, IBSP, RLBP1, NOL3, ABHD5, TMEM255A, PDGFRA, HYPK, DPH5, UBL3, ANK1, PLIN3, SAPCD2, RTKN, EPB41L2, KCTD4, KATNAL1, SMTNL2, KLHL13, B3GNT6, TMPRSS5, PAPSS1, UGT8, UGDH, TMEM9, SULF2, PRKG2, NKX2-2, SRPK3, CYFIP2, PPP2R3A, MICALL1, NCEH1

Column: Table_1.XLSX-14_CellType_lists-Unnamed_4
Caption: a final data matrix of 3,368 proteins measured across 70 total samples (Figure 1, **Supplementary Tables 1**)  Click here for additional data file
Genes (1029): P2RY14, RAPGEF5, GSTM1, DHX40, PCDH12, COXFA4L2, TCF23, SGPP2, NOS3, BMX, SEPTIN10, GSTT2, PSMC3IP, SLC5A6, EDN3, HDAC7, HELZ2, LBP, PLA1A, XIAP, SLC38A11, MAN2A1, GIMAP6, ISYNA1, NOTUM, SLFN5, C16orf89, ANKRD37, NOCT, PTGS2, RAB29, SLC9A2, SYT15, F2RL3, AVPI1, GRB7, MSMP, RPH3AL, RPS27L, OCLN, AFAP1L1, C1QTNF9B, MICB, TMEM45A, ESAM, ATOX1, PHLDB2, BOK, ACER2, TTC7B, IER5L, SPATA4, TPD52L1, RBMS2, LDLRAD3, WWC2, HIGD1B, LYSMD3, MMRN1, HTRA3, LNX2, TFPI2, TMEM98, PPM1J, RPSA, TRIM6-TRIM34, DLC1, ALKBH2, CEBPD, SOD3, MAPK12, SEMA7A, GINM1, CLEC9A, SLC38A5, KLHL4, FGFBP1, DUSP22, EFNA1, GADD45A, NHERF2, ZAP70, NT5DC1, NUDT14, HSPB8, KANK4, STK3, A3GALT2, SGMS2, PIP5K1B, GIMAP8, LIMS1, MYH10, MMP28, TBXA2R, ADAMTSL2, RBP7, KCNJ15, VWA3A, ITGA1, ITGB3BP, EIF3M, CCL20, PPIC, USP3, RHOBTB1, ENPEP, CREM, HHEX, GBE1, PTPRG, CKS1B, TRIOBP, ERG, PLPP6, SMOC2, DAPL1, ANO6, SLC35B3, HSPG2, KIAA1217, CRK, BSPRY, ELK4, CLIC6, TYMS, H2AC4, LOXL2, EIF3E, CHMP2B, LRP8, NOTCH4, ENDOU, MYL12A, TBX3, ISM1, THSD1, CASP6, LIPC, SNAI2, ADCY4, SLAIN2, VIL1, RPL37, RASSF1, ITPR1, TAX1BP3, ITPRIP, ABLIM1, ICAM2, CLEC1B, PEAR1, PROP1, CEACAM1, BICDL2, RASGRP3, TAF7, DMGDH, FGD5, TAMALIN, RFLNB, TM4SF1, ANXA5, ENPP3, SELP, TSPAN5, AGFG1, OSBPL9, ANGPT2, DENND3, HYAL2, KLF11, DPP4, ANXA3, RPS18, ANTXR2, FOXL2, ECM2, AQP11, CLINT1, ITGA4, GRB10, GPCPD1, CR1L, ANXA11, SLC7A1, DEGS2, PTGES, USHBP1, EBF1, LMO2, SLK, PTGIS, DES, PTPRB, ETS2, EXOC5, BCHE, CNOT12, CARD10, TMEM123, BNIP2, TUT7, EHD2, SECTM1, NRBP1, RPL31, TBC1D2, DLL4, TMOD4, USP43, CXCR4, RPL35, ELK3, NSA2, FLI1, SCGB3A1, ATP11C, FBLN5, PRICKLE3, PIR, GBP5, STEAP4, SLC39A10, BNIP3L, FN1, USP6NL, PALM2AKAP2, SLC38A2, CCM2L, STC1, PRELID2, COXFA4L3, RAMP2, ECSCR, ZNF277, B3GNT2, POMC, RPS7, MTMR6, TBC1D1, HEPH, SLC30A1, ARL4A, NOX4, COL4A3, CD2AP, GPER1, NOSTRIN, STOM, SLC6A6, MYZAP, SLC52A2, MTUS1, IFIH1, SNRK, MANSC1, PAK1IP1, TEAD2, ABCG2, MYCT1, RPL17, SSU72, HMG20B, GBP6, GPR143, ABCA4, TIPE1, EGFL7, ELF1, EPOR, C1orf54, LURAP1L, EPHB4, SLC16A4, AURKB, BTF3, PALMD, MEF2A, SLCO2A1, PROCR, DGKH, MOGAT2, MPRIP, GMNN, CLDN6, VWA1, ITGB1, RASIP1, SPATA6, ABCC6, RAD51AP1, TTC32, RAP1B, HPRT1, NXPE2, SNRPB2, LY6G5C, PNRC2, FOXQ1, VEGFC, BGN, MFSD6L, LYPLA1, INSR, IGBP1, DDX10, FEM1C, COL4A1, NIBAN1, VAMP5, LRRC32, LALBA, IFNAR1, RPL27, FAM43A, LAMA4, TNFSF10, CHEK2, PDE7B, MGST2, PPP1R13B, CPA1, ADAMTS8, MALL, CAV1, DOK4, FKBP7, AHNAK, FAM162B, RHOC, SNX7, SOX13, RAB13, PTPN12, ACE2, F2RL1, ZDHHC20, LTBP4, SELE, SAMD9L, DGKA, REC8, DCBLD1, MFSD2A, ST8SIA6, CCDC125, IGFBP7, SYNJ2BP, GCNT2, RPS24, NRIP1, TMIGD1, ACTR3, IGF1R, ACTN1, KITLG, FAM124B, NID1, IQGAP1, CISH, RPS6KA3, COL18A1, ACKR4, TJP1, PHF7, CD27, DBH, SNTB2, LAMA5, APBB2, ARHGAP29, FLT1, MAOA, SMTN, POP5, SLC67A1, UBE2L6, MAMSTR, CAST, SLC23A3, IL6, LEF1, FERMT2, CD151, CD248, PROM1, TLNRD1, LAMB1, SESTD1, RPL4, NOXO1, DNMT3B, SERPINH1, GABPB1, PNPLA6, RHOJ, ARPC3, PARP9, MYLK, RNF19A, PGLYRP1, ANGPTL4, COL14A1, CTTNBP2NL, ADAMTS9, GALNT18, BAG2, NPR1, GASK1B, FRK, SLC2A1, VTN, CD109, RNASEH2C, RASSF9, H3C13, MYL11, PRND, GTF2E2, TEK, SEMA3G, ESYT2, ANXA6, MRTFB, KCNJ2, LRRC8C, ACTA2, RDM1, KIF26A, ADGRL2, RAB12, IL1R1, BEND5, CYP39A1, AHR, STOX1, CLIC5, CYYR1, SPMIP8, YBX3, ESYT1, MUC13, SEPTIN1, CCR10, AFDN, ALOX12, PDLIM1, ECE1, ETS1, SLC6A20, BCAM, CLDN5, GJA4, RNF144B, NRP1, BCL10, FBXL8, MYL4, SLCO1C1, KCP, LPAR6, RAI14, FRMD4B, BCL6B, F2R, EEF1A1, FILIP1L, ZFAND2A, CAVIN2, PCDH1, CRYBG3, CIMAP1B, CAPN12, RAD51B, USP53, KTI12, TIAM1, ACTN4, FAM111A, SLC31A2, ADAM10, ST8SIA4, POU2AF1, MPP1, VIM, LRRC55, USP18, ERICH1, SRMS, TCEAL9, DYSF, PTBP3, NMI, MAP4K2, GBP2, ATP13A5, APOLD1, HSPA12B, SLC5A5, EFCC1, LZTS1, MBD2, ODC1, SERPINA1, STAP2, DRC9, CASQ2, MLKL, SUGT1, COL4A2, SOX18, NXN, PDE2A, COL28A1, FLRT2, POLK, KCNA5, LAMA1, ACOT9, VSIG2, CA5A, CALU, ADM, COX7B, SYTL4, HAUS1, CD93, HSD3B7, SLC31A1, FLT4, FLNA, KCNE3, TMTC2, RBP1, PHACTR4, SPON2, ABCC4, SLC35D2, ADIPOR1, SAV1, ADGRG3, LTA4H, CYTL1, CD300LG, UTP14A, NR1H3, LSR, ROBO4, PLVAP, SLC25A20, RAB11FIP1, CAVIN1, YES1, RASD1, PDE5A, RPAP3, SOX7, RGS5, ITGA2B, IRF9, GRP, ENG, ARHGAP18, BTBD7, ITM2A, DNASE1L1, SLC16A9, CAVIN3, ZFP69, TNS1, MGP, WEE1, IFITM2, SERPINB9, ASB4, GRK5, FREM1, MSRB3, LRRC18, FOXF2, CA4, RPS16, SLC16A11, SLC22A8, PDIA5, CTNNA1, HSF4, RASSF3, CAV2, PAPLN, SLC40A1, APOA1, IRX3, NCAPH, TGFBR3, MMP25, DEF6, CNN2, NUBPL, FLVCR2, GIMAP4, TES, SH3TC2, UNC45B, MPP7, KCNRG, TRPM6, CYP8B1, TBX2, ZIC3, UBXN10, ANXA7, RGS12, RBPMS, SPTBN1, KCNMB1, ACVRL1, APOOL, CHRNB1, ANPEP, TRIB3, GPRC5A, UTRN, IPMK, PSORS1C2, PLA2G2F, RPF1, A4GALT, RPL39, CGNL1, PCDH19, TNFRSF25, MYL9, PRCP, ACACB, SLC39A8, MARVELD1, FUT4, MAGIX, IRF7, TCEA1, SEM1, WWTR1, GDPD3, PAQR5, CASP7, POLR2K, TNS2, JAG1, GIMAP1, TNFRSF18, FCHO2, NAMPT, ANO1, FLNB, TRIM16, HMGCS2, SIGIRR, CDKN3, FZD6, PRKCH, SLC16A2, OSMR, TIE1, BSG, TMEM204, VANGL1, GOLIM4, SCARB1, CLEC1A, LIPT2, ABCB1, PRKD2, IL17RC, TRIP10, CD69, SRPRA, THBD, G6PC1, GATA2, KCNJ8, CRTAP, PRRG2, UQCC3, SCARF1, EEF2KMT, PLP2, TECRL, SEC61G, NME2, CD40, EXOC6, XAF1, SOX17, CMTM8, TRIM69, TPK1, MECOM, APLN, PLEKHH2, AMDHD1, ANXA1, SH3BGRL, RAPGEF6, PIP5K1A, ITSN2, AMMECR1, FKBPL, PDGFD, UACA, RGL1, MTFR1, GLYATL3, EGFL8, EIF3H, KCNJ14, ARHGEF15, TSPAN13, NOMO1, CASP8, RMND5B, CCNG2, ADH1C, CCDC126, SYAP1, IL17RE, VWF, MUSTN1, HLA-A, DRAM2, OGN, CALML4, PIEZO2, ADGRG6, SELENOP, TMEM71, PPP1R2, EMCN, C8G, CCDC85A, CDKN2B, SLC16A1, RD3, RET, BAMBI, SLC35F2, PECAM1, ADGRE5, OFD1, REM1, DAB2, NAALAD2, TFRC, IFITM3, CDHR4, MARVELD2, IL27RA, SH3BP5, UBALD2, ADGRL4, MMRN2, CDK1, MEOX1, IL13RA1, SDCBP2, MYO1E, TNFRSF11B, ART3, RPL23, TMEM154, IL2RG, GATA3, GLIPR2, TSC22D1, FAM110D, SLC43A3, GJC1, DNAH6, ASPN, GGACT, HOPX, PKN3, NET1, SLCO1B3, EMP1, ST3GAL1, PLEKHG5, CD55, RGS3, PIK3R6, ARID5A, F5, RRAS, LAMB2, CTHRC1, PDCD10, DUSP23, TCAF2, PLK2, CRYBB3, ACSS3, BMPR2, SEMA4C, GARIN1A, ROCK2, NUP37, DUSP6, TCP11L2, ADGRF5, TRIM5, POMP, HEG1, ADORA2A, DDI2, CDC42EP3, TCF15, CHST9, FXYD5, HTR2A, MYL6, PGM5, GIMAP1-GIMAP5, CSRP2, NLRC3, IGFBP1, TINAGL1, COX4I2, SHROOM4, SGMS1, CCDC141, DERA, C12orf57, ADGRA2, AOC3, TSHZ2, CD34, KCNK5, SERPINB6, CNOT6L, FAP, TNFRSF8, ASCC3, SLC66A2, IFI44, TIMM10B, KCNG2, TMOD3, CDC42EP5, PRAMEF8, ATP10A, PHACTR2, TEAD4, CUTC, COBLL1, KANK3, ABCC9, MEGF6, SHROOM1, MIPOL1, FGFR4, TIMP1, N4BP3, TFPI, SLC19A3, KCTD10, APLNR, MALT1, RIGI, DENND2C, FOXC1, SDCBP, LMNTD1, PARD6G, PTPRM, STRA6, LMBR1, E2F7, UBXN2A, ATP7A, LOXL4, SLCO1A2, TNFRSF10A, FOXF1, AJUBA, TNFAIP1, PREP, OAS1, PLS3, TANGO6, NCK1, SLFN12L, CLEC14A, PGM1, CDH5, KCNQ1, CSF3, CRISPLD1, NOD1, EXOC3L1, KLRG1, TXN, SLC16A13, NID2, CFI, GYPC, TGFB1I1, AKAP12, GJA5, RPL38, LAMC1, GCHFR, GARIN4, IL3RA, PREX2, HSPB2, INSL3, SHE, ZNF366, RTP4, SERTAD1, TBX4, RNF183, HSPB1, DENND5B, CCL19, EGFLAM, FZD4, NPR3, TBX1, GNG5, GIPC3, UBE2D3, ARMC10, SLC3A2, SEC61B, IL15, APCDD1, PLTP, NSMCE1, CLCA2, IGSF5, ST3GAL6, OR2V1, MSX1, OSTC, ESM1, PPEF1, ANXA2, TTR, SPOCK2, RIPK1, CXCL2, CHIC2, CALR3, EPS8L2, TACR3, STARD13, WFDC1, BPIFB1, CAPG, TCEA3, MYOF, EVA1B, PSMA8, IMPDH1, ARHGEF5, FILIP1, EPAS1, KDR, GPR4, NODAL, CTSW, WNT5B, IL20RB, PAWR, NPM1, SMAD6, CYSLTR2, BEST1, APOL2, SLC25A24, FKBP10, CTNNB1, RFLNA, PLXND1, ENOX2, ARHGAP28, MYO1B, NOS2, RIPOR1, TRIM56, LEPR, SLC7A5, FYRD1, HBP1, DNAJC10, FAR2, HIC1, RIPPLY3, RAB42, LDHA, JAG2, LUZP1, PTPRK, WDR86, LY75, TAGLN2, HMCN1, TRIM25, DTX3L, GNG11, ECM1, CDKN2A, PTGFRN, RALY, DNAJC2, TSPAN18, CKS2, OR2AT4, TMEM88, FBXL12, NAA38, RHOD, JAK2, MOSPD1, RXFP4, GALNT15, CD320
